Paper: PMC10354734
Source: Rummagene, which extracts columns of genes from supplementary tables. Genes are given as human symbols even where the study used another organism, and not in the table's order.

Column: v1.xml-Table_1-Gene_1
Genes (16): SFRP1, CXCL12, KLF15, VWF, CD68, ADRB2, ADRB1, NOS1, HAND1, TBX2, RGS4, GATA4, PECAM1, RGS3, IGF2, CCL5
